Paper: PMC7836709
Source: Rummagene, which extracts columns of genes from supplementary tables. Genes are given as human symbols even where the study used another organism, and not in the table's order.

Column: mmc7.docx-0-Target_gens
Genes (6): CCL2, IL10, IL2, IL6, STAT1, TNF

Column: main.nxml--Targets
Caption: clinical symptoms of fever and fatigue during the medical observation period. As shown in **Table 6**  Information of core target genesIL-10TNFIL-6IL-2CCL2STAT1IFNGCXCL10
Genes (23): BCL2L1, CASP8, CCL2, EGFR, FOS, IFNG, IL10, IL13, IL1B, IL2, IL4, IL6, INS, LCK, MAPK1, MAPK14, MAPK3, MAPK8, NFKB1, RELA, STAT1, TNF, TP53

Column: main.nxml--Core_target_genes
Caption: clinical symptoms of fever and fatigue during the medical observation period. As shown in **Table 6**  Information of core target genesIL-10TNFIL-6IL-2CCL2STAT1IFNGCXCL10
Genes (8): CCL2, CXCL10, IFNG, IL10, IL2, IL6, STAT1, TNF

Column: mmc2.xlsx-ingredients-targets-Targets
Genes (463): ABAT, ABCC2, ACADM, ACE, ACE2, ACHE, ACIN1, ACSL4, ACTN2, ACVR2A, ADCY6, ADH1B, ADH1C, ADIPOQ, ADK, ADORA1, ADORA2A, ADRA1A, ADRA1B, ADRA1D, ADRA2A, ADRA2B, ADRA2C, ADRB2, ADSL, AGER, AGT, AGTR1, AGTR2, AGTRAP, AIF1, AK9, AKAP13, AKR1C1, AKR1C2, AKR1C3, AKR1D1, ALB, ALDH1A1, ALDH1L1, ALDH1L2, ALDH2, ALDH9A1, ALOX15, ALOX15B, ALOX5, AMDHD1, AMELX, AMT, ANAPC2, ANG, ANXA1, APBB1, APOA2, AQP2, AR, AREG, ARF1, ARRB1, ASNS, ATIC, ATP1A1, ATP1A2, ATP1A3, ATP1B1, AVP, AVPR1A, AVPR1B, AVPR2, B4GALT1, BAD, BAX, BBOX1, BCL2, BCL2L1, BDKRB2, BGLAP, BHMT, BHMT2, BICD1, BIN3, BMP2, BMP5, BMP6, C1QTNF1, CA2, CA7, CACNG1, CALB1, CALM1, CALM2, CALM3, CALY, CAMLG, CASP3, CASP8, CAT, CBR1, CBR4, CBS, CCL2, CCL5, CCM2L, CCS, CD36, CD40LG, CD47, CDC20, CDH5, CDK4, CDKN1A, CEBPA, CES1, CHEK1, CLDN5, CMPK2, CNR1, CNR2, COL5A1, COMT, COX4I1, COX5A, COX5B, COX6A2, COX6B1, COX6C, COX7A1, COX7B, COX7C, COX8A, CPLX2, CPT1A, CPT2, CREBRF, CRHBP, CRP, CSF1, CTH, CTNNBIP1, CXCL10, CXCL11, CXCL2, CYP11A1, CYP17A1, CYP24A1, CYP27A1, CYP27B1, CYP2R1, CYP3A4, CYP4F11, CYP4F2, DAB2, DBH, DCSTAMP, DGKA, DHFR, DHFR2, DKK3, DPP4, DPYD, DPYS, DRD1, DRD2, DRD3, DRD4, DRD5, DTYMK, DUT, EGFR, EGR1, ELOVL4, ESR1, ESR2, ESRRG, F10, F12, F2, F3, F7, F9, FABP6, FADS1, FADS2, FBLN1, FECH, FGA, FGF23, FGFR2, FNDC5, FOLR1, FOLR2, FOLR3, FOS, FPGS, FTCD, FXYD2, G6PD, GABBR1, GABRA1, GABRA2, GABRA3, GART, GAS6, GC, GCH1, GCSH, GFI1, GGCX, GGH, GLDC, GLRA1, GPBAR1, GPER1, GPR27, GRM7, HACD1, HAL, HBA1, HBA2, HCAR2, HCRT, HDC, HEG1, HIF1A, HMGCR, HMOX1, HNF1B, HNMT, HOXA5, HRH1, HRH3, HSD11B1, HSD17B1, HSP90AB1, HSPA5, HSPB1, HTN1, HTR1A, HTR1B, HTR1D, HTR2A, HTR2B, HTR2C, HTR3A, HTR3B, HTR3C, HTR3D, HTR3E, HTR4, HYAL2, ICAM1, IFNG, IL10, IL13, IL1A, IL1B, IL2, IL34, IL4, IL6, INS, INSR, IRF1, IRX5, JUN, KANK2, KCNH2, KCNK4, KCNMA1, KCNN4, KL, LANCL2, LCK, LEF1, LILRB1, LRRK2, MAOB, MAPK1, MAPK14, MAPK3, MAPK8, MAPK9, MAS1, MC1R, MC2R, MC3R, MC4R, MC5R, MCL1, MECOM, MED1, METRNL, MGP, MPL, MPST, MT-CO1, MT-CO2, MT-CO3, MTFMT, MTHFD1, MTHFD1L, MTHFD2, MTHFD2L, MTHFR, MTHFS, MTNR1B, MTR, MTTP, NAMPT, NAPRT, NCK1, NCK2, NCOA1, NCOA2, NDRG2, NEUROD2, NFKB1, NKX3-1, NMUR2, NOS2, NOS3, NOTCH2, NOX1, NQO1, NQO2, NR1H4, NR1I2, NR1I3, NR3C1, NR3C2, NT5M, OPRK1, OPRM1, OXT, OXTR, PAICS, PARP1, PAX2, PCK1, PDE8B, PFAS, PGR, PHGDH, PIK3CG, PKD2, PLA2G1B, PLA2R1, PML, PPARG, PPAT, PPIA, PPIF, PPP1R15A, PPP1R1B, PPP1R9B, PPP2CA, PPP2CB, PPP3R2, PRDM16, PRKCA, PRKCB, PRLR, PROC, PROS1, PROZ, PSAT1, PSPH, PTGER1, PTGER2, PTGER3, PTGER4, PTGIS, PTGS1, PTGS2, RAD51, RB1, RELA, REN, REST, RET, RFK, RGCC, RPS6KA2, RXFP4, RXRA, S100A9, S100G, S1PR2, SCN5A, SDC4, SDS, SDSL, SEC14L2, SEC14L3, SEC14L4, SERPINB7, SERPINE1, SERPINF2, SHBG, SHH, SHMT1, SHMT2, SIPA1, SLC19A1, SLC19A2, SLC22A6, SLC25A32, SLC38A3, SLC46A1, SLC6A4, SLC8A1, SNAI1, SNAI2, SNCA, SNW1, SOAT2, SOD1, SOD2, SOD3, SOX9, SPRY1, SPRY2, SPX, SRD5A1, SRD5A2, SRR, STAT1, STATH, SUPV3L1, TBPL1, TCF3, TFAP2C, TFPI, TGFB1, TGFB2, THNSL2, THRB, TMBIM6, TMLHE, TNF, TOX3, TP53, TRIM24, TRPV1, TSPO, TYMS, TYR, UBIAD1, UGT3A2, UROC1, UTS2, UTS2R, VCP, VDR, VKORC1, VKORC1L1, WDHD1, WLS, WNT11, WNT4, WNT5A, WT1, ZRANB3

Column: mmc2.xlsx-Disease-associated_genes-AATF
Genes (380): ACADM, ACE, ACE2, ACTB, ADA, ADAM17, AGTR2, AHSG, ALB, ALG11, ANPEP, ANXA2, ANXA5, AP2M1, AP3B1, APOA1, APOE, AQP1, ARF1, ARF6, ATP1B1, ATP6V1A, BAD, BAG3, BAK1, BAP1, BAX, BCKDK, BCL2, BCL2L1, BCL2L2, BECN1, BMP6, BRD2, BRD4, BSG, BST2, CALM1, CANX, CARD9, CASP3, CASP8, CAT, CBL, CBLB, CCDC86, CCL11, CCL2, CCL3, CCL4, CCL5, CCL7, CCNA2, CCND1, CCND3, CCNE1, CCR1, CCR3, CCR5, CCR6, CD14, CD151, CD209, CD34, CD3D, CD3E, CD3G, CD4, CD40LG, CD46, CD79A, CD81, CD8A, CDK2, CDK4, CDKN1B, CEACAM1, CEACAM3, CEACAM5, CEP43, CHEK2, CHMP2B, CLEC12A, CLEC4G, CLEC4M, COMT, COQ8B, CP, CREB1, CREBBP, CRP, CRTC3, CSF2, CST3, CTRL, CTSB, CTSL, CUL2, CXCL10, CXCL11, CXCL2, CXCL8, CXCL9, CXCR3, CYB5R3, DDIT3, DDX1, DDX10, DDX5, DEFB4A, DNAJB1, DNMT1, DPP4, DROSHA, DUSP1, EEF1A1, EGFR, EGR1, EIF2AK2, EIF2AK3, EIF2S1, ELOB, ENO1, EP300, ERN1, ETFA, EXOSC5, EZH2, EZR, F10, F2, F8, FAH, FBN1, FBN2, FCER2, FCGR2A, FGF2, FKBP1A, FOS, FURIN, G3BP1, G3BP2, G6PD, GAPDH, GDF15, GFER, GGH, GLA, GNAI1, GNAS, GNB1, GPT, GPX1, GRB2, GRPEL1, GSK3B, GZMA, H2AC18, HAVCR1, HAVCR2, HDAC2, HELLS, HFE, HLA-A, HLA-B, HLA-C, HLA-DRB1, HMOX1, HNRNPA1, HPGDS, HS2ST1, HSPA5, HSPB1, ICAM1, ICAM2, ICAM3, IFI27, IFIH1, IFITM1, IFITM2, IFITM3, IFNA1, IFNAR1, IFNB1, IFNG, IKBKB, IKBKE, IL10, IL13, IL16, IL17A, IL17RA, IL18, IL1A, IL1B, IL2, IL2RA, IL4, IL5, IL6, IL6R, INS, IRF1, IRF3, ISG15, ITGA1, ITGA5, ITGA6, ITGAL, ITGB1, JAK1, KMT2B, KNG1, KPNA1, KPNA4, KPNB1, KRT19, KRT8, LARP1, LCK, LCN2, LOX, MAPK1, MAPK14, MAPK3, MAPK8, MASP2, MAVS, MBL2, MCL1, MFGE8, MRPS5, MX1, MYOM2, NARS2, NDUFAF2, NEU1, NFKB1, NINL, NLRP12, NLRP3, NMB, NOS2, NOS3, NPM1, NSD2, NUP210, NUP214, NUP62, NUP98, PABPC1, PARP1, PCSK5, PCSK6, PHB2, PIK3C2A, PIK3CA, PIK3CB, PIK3CD, PIK3CG, PIK3R1, PIK3R2, PKP2, PLA2G4A, PLAT, PLAUR, PML, PMPCA, POLA1, POLR2A, POR, POU5F1, PPARG, PPIA, PPIG, PRKACA, PRKAR2B, PRKCA, PRKCB, PRKCE, PRKRA, PRSS2, PSMC6, PTGES2, PTGS1, PTGS2, PVR, PYCARD, QSOX2, RAB1A, RAB5C, RAB7A, RAB8A, RB1, RBX1, RELA, RELB, REN, RHOA, RHOB, RIGI, RNASE3, RPL36, RPS17, RPS27A, RTN4, RUNX1, SCARA3, SCARB1, SDCBP, SEPSECS, SERPINA3, SERPINE1, SERPING1, SFTPD, SGTA, SHC1, SIL1, SIRT1, SKP2, SLC17A5, SLC39A14, SLC40A1, SMAD3, SMAD4, SMAD7, SNAPIN, SOCS3, SOD1, SPI1, SPTAN1, SRP54, SRPK1, STAT1, STAT2, STAT3, STAT6, STING1, STOM, SUMO1, SUN2, TBCB, TBK1, TF, TFR2, TFRC, TGFB1, TIMM10, TJP1, TLE1, TLR10, TLR3, TLR7, TMPRSS11A, TMPRSS13, TMPRSS2, TNF, TOLLIP, TOR1A, TP53, TPSAB1, TRAF2, TRAF3, TRAF6, TRIM25, TTR, TUBA1B, TXN, USP7, VAPA, VCP, VDAC1, VEGFA, VHL, VIM, VKORC1, VPS11, XPA, YWHAE

Column: mmc2.xlsx-co-targeted_genes-ACADM
Genes (75): ACE, ACE2, AGTR2, ALB, ARF1, ATP1B1, BAD, BAX, BCL2, BCL2L1, BMP6, CALM1, CASP3, CASP8, CAT, CCL2, CCL5, CD40LG, CDK4, COMT, CRP, CXCL10, CXCL11, CXCL2, DPP4, EGFR, EGR1, F10, F2, FOS, G6PD, GGH, HMOX1, HSPA5, HSPB1, ICAM1, IFNG, IL10, IL13, IL1A, IL1B, IL2, IL4, IL6, INS, IRF1, LCK, MAPK1, MAPK14, MAPK3, MAPK8, MCL1, NFKB1, NOS2, NOS3, PARP1, PIK3CG, PML, PPARG, PPIA, PRKCA, PRKCB, PTGS1, PTGS2, RB1, RELA, REN, SERPINE1, SOD1, STAT1, TGFB1, TNF, TP53, VCP, VKORC1

Column: mmc3.csv--name
Genes (69): ACE, ACE2, AGTR2, ALB, ARF1, BAD, BAX, BCL2, BCL2L1, CALM1, CASP3, CASP8, CAT, CCL2, CCL5, CD40LG, CDK4, CRP, CXCL10, CXCL11, CXCL2, DPP4, EGFR, EGR1, F10, F2, FOS, G6PD, GGH, HMOX1, HSPB1, ICAM1, IFNG, IL10, IL13, IL1A, IL1B, IL2, IL4, IL6, INS, IRF1, LCK, MAPK1, MAPK14, MAPK3, MAPK8, MCL1, NFKB1, NOS2, NOS3, PARP1, PIK3CG, PML, PPARG, PPIA, PRKCA, PRKCB, PTGS2, RB1, RELA, REN, SERPINE1, SOD1, STAT1, TGFB1, TNF, TP53, VCP
